Paper: PMC11240675
Source: Rummagene, which extracts columns of genes from supplementary tables. Genes are given as human symbols even where the study used another organism, and not in the table's order.

Column: animals-14-02000.nxml-Table_2-GEN
Genes (19): ACE, ANPEP, ANXA4, CELA2A, CPA1, CPB1, CTRC, CTRL, ENPP3, LAP3, LRRIQ3, MEP1B, MGAM, MME, NAALADL1, S100A12, SI, SMPDL3B, WDR31

Column: animals-14-02000.nxml-Table_3-GEN
Genes (49): ANK2, ASAH2, ATAD2B, AZU1, CCDC57, CDHR2, CLCA2, CLEC1B, CTRL, DHRS11, DPEP1, DPP6, FLT1, FLT4, FOLH1, FTH1, FTL, GDF2, GFM1, KRABD3, LCORL, LCT, LGALS3BP, METAP1, NEURL2, NPM1, OVGP1, PGBD1, PLXNA1, PNLIP, PNLIPRP1, PZP, S100A12, S100A7, S100A9, SERPINB6, SERPINF2, SHPRH, SLC44A4, SNCA, SOD2, SSH1, STOM, TCN1, TRPM8, TSC22D3, TUBG2, VIM, WDR31

Column: animals-14-02000.nxml-Table_4-GEN
Genes (32): ACTG2, ALB, AP1B1, ASF1B, ASH1L, BCL2L14, CAND1, CCDC15, EP300, EVI5, FABP6, FCN2, GUSB, HPX, HSPB1, KCNH1, KRT15, KRT18, KRT20, KRT28, KRT40, KRT71, LAMP1, LAP3, LRRK2, NEK9, NOPCHAP1, PREX1, RPS27A, SERPING1, SYT5, TEKT1
